Paper: PMC10094777
Gene lists read by software from the paper's tables and supplementary files (Rummagene). Names were converted to human gene symbols, whatever the organism studied; row order is not kept.

Column: ijms-24-06734.nxml--Gene_Symbol; ijms-24-06734.nxml--Symbol
Caption: (accessed on 15 November 2022)). Primer sequence, product length, and source are listed in **Table 2**  Primer sequences, amplicon size and source for the sequences for each of the tested genesACTBGAPDHRPS18TUBBUBE2D2HPRT1
Genes (6): ACTB, GAPDH, HPRT1, RPS18, TUBB, UBE2D2
